Paper: PMC13715999
Gene lists read by software from the paper's tables and supplementary files (Rummagene). Names were converted to human gene symbols, whatever the organism studied; row order is not kept.

Column: CHEM-32-e71456-s001.pdf-2-Atom; CHEM-32-e71456-s001.pdf-3-Atom
Genes (9): C3 C12orf57 C7 C5 C6 F2 C2 C4A C9

Column: CHEM-32-e71456-s001.pdf-4-Atom_1
Genes (5): C3 C5 C2 C6 C12orf57

Column: CHEM-32-e71456-s001.pdf-4-Atom_2
Genes (6): C12orf57 C7 C3 C9 C4A C6

Column: CHEM-32-e71456-s001.pdf-4-Atom_3
Genes (5): C5 C7 C12orf57 C9 C4A

Column: CHEM-32-e71456-s001.pdf-5-Atom_1
Genes (5): C6 C2 C3 C5 C4A

Column: CHEM-32-e71456-s001.pdf-5-Atom_3
Genes (5): C12orf57 F2 C9 C7 C6

Column: CHEM-32-e71456-s001.pdf-6-B
Genes (5): C12orf57 C2 C3 C6 C4A

Column: CHEM-32-e71456-s001.pdf-6-C
Genes (6): C7 C3 C4A C2 C9 C5

Column: CHEM-32-e71456-s001.pdf-6-D
Genes (5): C3 C4A C5 C12orf57 C6

Column: CHEM-32-e71456-s001.pdf-6-B_1
Genes (5): C9 C7 C4A C6 C12orf57

Column: CHEM-32-e71456-s001.pdf-6-C_1
Genes (5): C12orf57 C7 C9 C6 C5

Column: CHEM-32-e71456-s001.pdf-6-D_1
Genes (6): C4A C12orf57 C7 C6 C9 F2
